Source: Rummagene, which extracts columns of genes from supplementary tables. Genes are given as human symbols even where the study used another organism, and not in the table's order.

Genes (5): AKT3, MAP2K1, NTRK2, BRAF, KIDINS220
Column: molecules-28-03859.nxml--Genes
Caption: Akt3, Ntrk2, Braf, Map2k1, and Kidins220, which were enriched into the neurotrophin signaling pathway (**Table 1**)  DMPs enriched in neurotrophin signaling pathwayp-ValueNTRK2MAP2K1AKT3BRAFKIDINS220

Paper: PMC10179818
